Paper: PMC9734704
Gene lists read by software from the paper's tables and supplementary files (Rummagene). Names were converted to human gene symbols, whatever the organism studied; row order is not kept.

Column: 10479_2022_Article_5098.nxml--Unnamed_1; 10479_2022_Article_5098.nxml--Factor_Number
Caption: Further, dependence and driving power with + ve or -ve orientation is calculated (Table **5**)  Modified binary transitive matrix based on evidence data with dependence and driving powerF1F2F3F4F5F6F7+ve-ve
Genes (5): ATP5PF, F2, F3, F5, F7
